Source: Rummagene, which extracts columns of genes from supplementary tables. Genes are given as human symbols even where the study used another organism, and not in the table's order.

Genes (723): A1BG, AADAC, AADACL2, AARD, ABCA12, ABCA13, ABCB11, ABCG5, ABCG8, ACOT12, ACP7, ACTL8, ADGRF4, ADH1A, ADH1B, ADH1C, ADH4, ADH6, ADH7, ADIPOQ, AFM, AGR3, AGTR2, AGXT, AHSG, AIM2, AKR1C1, AKR1C2, AKR1C4, AKR1D1, ALB, ALDH3A1, ALDH3B2, ALDOB, AMBN, AMBP, AMTN, ANGPTL3, ANKRD30A, ANKRD30B, ANKRD40CL, APCS, APOA1, APOA2, APOA4, APOA5, APOB, APOBEC3A, APOBEC3B, APOBEC4, APOC1, APOC2, APOC3, APOC4, APOH, AQP3, AREG, ARG1, ASCL2, ASGR1, ASGR2, ATP10B, ATP1A4, ATP1B4, ATP4B, BARX1, BMAL2, BMP3, BPIFA1, BPIFB1, BPIFB2, BPIFB4, BSX, BTBD16, C1orf105, C4BPA, C4BPB, C5, C5orf52, C6orf15, C8A, C8B, C9, CA5A, CALML5, CAPN14, CAPNS2, CARD18, CASP14, CASP5, CAV3, CBY2, CCDC190, CCDC196, CCL11, CCL16, CCL24, CDH17, CDHR4, CDKN2A, CDSN, CDX1, CDX2, CEACAM5, CEACAM6, CEACAM7, CENPW, CEP55, CERS3, CES1, CFAP45, CFHR1, CFHR2, CFHR3, CFHR4, CHAD, CHIA, CHP2, CHRDL2, CHRND, CHRNG, CIB3, CILP, CIMAP2, CIMIP1, CLCA1, CLCA4, CLDN14, CLDN17, CLDN25, CLPSL1, CNFN, CNGA2, CNGB3, CPB2, CPN1, CPN2, CPS1, CRABP2, CRCT1, CREB3L3, CRNN, CRYBG2, CSAG1, CSAG2, CSAG3, CSF3, CSN3, CSRP3, CST11, CST9, CSTL1, CT45A1, CT45A2, CT45A3, CT45A5, CT45A6, CT83, CTAG2, CXCL1, CXCL17, CXorf49B, CYP1A1, CYP1A2, CYP2A13, CYP2A6, CYP2A7, CYP2C18, CYP2C19, CYP2C8, CYP2C9, CYP2D6, CYP3A4, CYP3A7, CYP4B1, CYP4F12, CYP4F2, CYP4F22, CYP4F3, CYP4X1, CYP4Z1, CYSRT1, DCD, DCT, DEFB103B, DEFB118, DEFB4A, DEGS2, DEPDC1, DHRS2, DKK4, DLX5, DLX6, DMRTC2, DNAH3, DNAI2, DQX1, DSC1, DSC3, DSG1, DSG4, DYDC2, DYNAP, EDDM3B, EGFL6, ELF5, EN1, ENTHD1, EPGN, EPHX3, ESR1, F11, F12, F13B, F2, F9, FABP12, FABP4, FABP5, FABP9, FAM216B, FAT2, FCRLA, FDCSP, FETUB, FEZF1, FGA, FGF10, FGF21, FGF3, FGF6, FGFBP1, FGFBP2, FGG, FGL1, FMO3, FOXA2, FOXR2, FRG2, FSIP1, FST, FUT2, FZD10, GAB4, GABRP, GABRR1, GAGE1, GAGE12D, GAGE13, GAGE2B, GAGE2E, GAGE8, GAL3ST2, GALNT6, GALP, GBP6, GBP7, GC, GCKR, GGH, GJB2, GJB7, GKN1, GKN2, GLTPD2, GLYATL3, GNAT3, GOLGA6L1, GPA33, GPC3, GPHB5, GPR78, GPR87, GPX2, GPX6, GREM1, GRHL1, GRHL3, GSDMC, GUCA2A, GYS2, H3C8, HAL, HAO1, HAS3, HCAR2, HCAR3, HEPHL1, HES2, HGFAC, HJV, HNRNPCL1, HOXC12, HOXC13, HP, HPD, HRG, HSD11B1, HSD17B13, HSFY2, HSPB3, HTR3A, IFNK, IFNL2, IGFL3, IL17A, IL17C, IL19, IL1A, IL1RN, IL20, IL22, IL24, IL36A, IL36B, IL36G, IL36RN, IL37, INHBC, INHBE, INSL4, INSL6, IQCJ, ISX, ITIH1, ITIH2, ITIH4, ITIH6, IVL, KLB, KLF5, KLHDC7B, KLHL40, KLK13, KLK14, KLK5, KLK8, KLK9, KNG1, KRT1, KRT10, KRT12, KRT13, KRT14, KRT15, KRT16, KRT17, KRT2, KRT20, KRT23, KRT28, KRT3, KRT31, KRT33A, KRT37, KRT38, KRT39, KRT40, KRT5, KRT6A, KRT6B, KRT6C, KRT74, KRT75, KRT76, KRT77, KRT78, KRT79, KRT81, KRT84, KRTDAP, KYNU, LAMP3, LBP, LCE1A, LCE1B, LCE1F, LCE2A, LCE2C, LCE2D, LCE3B, LCE3C, LCE3D, LCE3E, LCE4A, LCE6A, LECT2, LGALS7, LGALS7B, LGALS9B, LGALS9C, LGR5, LHFPL7, LIPF, LIPK, LIPM, LPA, LRG1, LRRIQ4, LY6D, LY6G6C, LY6G6D, LY6K, LYLDT1, LYPD2, LYPD3, MAB21L4, MAGEA11, MAGEA12, MAGEA3, MAGEA6, MAGEA8, MAGEA9B, MAGEB4, MAGEC1, MAGEC2, MASP2, MAT1A, MBL2, MEP1A, MIA, MISP, MMP1, MMP10, MMP12, MMP13, MMP20, MMP27, MMP3, MOGAT2, MOGAT3, MPZ, MRGPRX3, MROH9, MS4A12, MSX1, MSX2, MT4, MTNR1B, MTTP, MUC16, MUC17, MUC2, MUC21, MUC4, MUC5B, MUC7, MUCL1, MUSK, MYBPH, MYF5, MYF6, MYH1, MYH2, MYH4, MYH8, MYL1, MYL10, MYL11, MYMK, MYO1A, MYOD1, MYPN, NAT1, NBPF4, NBPF6, NCCRP1, NECTIN4, NEU2, NEUROG3, NLRP10, NLRP5, NOBOX, NOTUM, NOX1, NOXO1, NPSR1, NPY1R, NR1I3, NXPE1, NXPE4, OBP2B, OR1M1, OR2B3, OR52E8, OR56A1, OR56A3, OR56A5, OR5AP2, OR5AU1, OR5J2, OR6C6, OR6C70, OR7G3, OR8A1, OR8D2, OR8J1, OR8K3, OR9G9, ORM2, OTOP2, OTOP3, OTOR, OVOL1, PADI3, PAGE1, PAGE2, PAGE2B, PAGE5, PAQR9, PAX7, PCSK9, PERP, PFKFB1, PGA3, PGA4, PGA5, PGC, PGLYRP2, PGLYRP4, PGR, PI3, PIP, PKP1, PKP3, PLA2G3, PLAC1, PLGLB2, PM20D1, PNLIPRP3, POF1B, PON1, PON3, POSTN, POTEC, PRAMEF10, PRAMEF11, PRAMEF9, PRAP1, PROC, PROZ, PRR27, PRR32, PSG11, PTHLH, PTK6, PYDC2, PZP, R3HDML, RAET1L, RAPGEFL1, RASSF10, RBMY1B, RBMY1E, RBMY1J, RBP4, RDH16, RDH8, RGS13, RGSL1, RHOV, RNASE7, ROPN1, ROS1, RTP3, S100A7, S100A7A, S100A8, S100A9, S100P, SAA4, SACK1A, SACK1B, SACK1C, SACK1D, SAGE1, SCGB1A1, SCGB1D1, SCGB1D2, SCGB1D4, SCGB2A2, SCGB3A2, SCNN1B, SDC1, SDR16C5, SDR9C7, SDS, SERPINA10, SERPINA11, SERPINA12, SERPINA4, SERPINA6, SERPINA7, SERPINA9, SERPINB12, SERPINB13, SERPINB2, SERPINB3, SERPINB4, SERPINB5, SERPINB7, SERPINC1, SERPIND1, SFTA2, SFTPA2, SFTPB, SFTPC, SFTPD, SHBG, SLAMF9, SLC13A5, SLC22A10, SLC22A25, SLC22A7, SLC22A9, SLC25A47, SLC26A3, SLC27A5, SLC28A2, SLC38A4, SLC39A2, SLC6A14, SLC6A4, SLCO1B1, SLCO1B3, SLURP1, SMC1B, SMPX, SMYD1, SNORC, SNTN, SNX31, SOX17, SPANXA2, SPANXB1, SPANXC, SPANXN5, SPATA21, SPDYC, SPINK14, SPINK5, SPINK6, SPINK7, SPINK9, SPMIP7, SPRR1B, SPRR2A, SPRR2B, SPRR2D, SPRR2F, SPRR2G, SPRR3, SSX3, STOML3, SULT1C3, SYCP2, TAAR1, TAT, TCF23, TCHH, TCHHL1, TDRD5, TF, TFAP2D, TFR2, TGM1, TGM6, TGM7, THEM5, TM4SF20, TMEM190, TMEM40, TMPRSS11A, TMPRSS11D, TMPRSS13, TMPRSS4, TNFRSF18, TNMD, TNNT3, TNS4, TP63, TPRG1, TRARG1, TRIM29, TRIM31, TRIM40, TRIM51, TRIML1, TRPS1, TTC36, TTLL10, TTPA, TUBAL3, UCMA, UCN2, UGT1A1, UGT1A4, UGT2A1, UGT2B10, UGT2B11, UGT2B28, UGT2B4, UPK1A, UPK2, UROC1, USP26, VCY, VGLL1, VGLL2, VIL1, VTCN1, WFDC10A, WFDC6, WFDC9, WNT3A, XAGE1B, XAGE2, XAGE3, XDH, XG, ZG16, ZP2, ZPBP2
Column: 42003_2019_666_MOESM5_ESM.xlsx-HM_Supertype_Upregulated_Genes-HugoSymbol
Caption: Supplementary Data 2. Full lists of differentially expressed genes are presented in Supplementary Data **3**  Supplementary Data 3

Genes (988): ABCC4, ABCC8, ACADL, ACP3, ACSBG1, ACTL6B, ADAM18, ADAM22, ADAM7, ADARB2, ADCY2, ADCY8, ADCYAP1, ADCYAP1R1, ADGRA1, ADGRB1, ADGRL3, AGAP2, AGRP, AGXT2, AHSP, AIRE, ALAS2, ALDOC, ALKAL2, ALPK2, AMELY, AMER2, AMER3, AMY2A, AMY2B, ANK2, ANKS1B, ANO7, AP3B2, APC2, AQP2, AQP4, AQP6, ARC, ARGFX, ARHGAP36, ARHGAP6, ARHGDIG, ARL5C, ARSF, ASB17, ASB18, ASIC1, ASIC4, ASPA, ASTN1, ASTN2, ATP13A4, ATP1A2, ATP1A3, ATP2B3, ATP6V0A4, ATP6V1G2, ATP6V1G3, ATP8B4, AVPR1B, AZU1, B3GALT2, B3GAT1, B3GAT2, BAALC, BBOX1, BCAN, BEGAIN, BEND4, BEST3, BEX1, BHLHE23, BRINP2, BRINP3, BRSK2, BSN, BSND, BTBD17, C11orf21, C16orf82, C1QL1, C1QTNF8, C1QTNF9B, C1orf94, C20orf203, C22orf42, C4orf50, C9orf50, CA1, CABP1, CACNB4, CACNG2, CACNG3, CACNG8, CADPS, CALY, CAMK2A, CAMKV, CARNS1, CASR, CC2D2B, CCDC136, CCDC181, CCDC184, CCDC198, CCK, CCR9, CD1A, CD1B, CD1E, CDH10, CDH16, CDH18, CDH20, CDH22, CDH4, CDH6, CDH9, CDX4, CDY1B, CEACAM20, CEL, CELA1, CELA2A, CELA2B, CELA3B, CELF3, CELF4, CEND1, CFC1B, CHGA, CHGB, CHRM1, CHRM4, CHRNA2, CHRNA3, CHRNB2, CIB4, CITED1, CLCNKA, CLCNKB, CLDN8, CLEC18A, CLEC18C, CLEC4D, CLEC9A, CLNK, CLPS, CLRN1, CLTRN, CLVS2, CMTM5, CNGA3, CNKSR2, CNTFR, CNTN1, CNTN2, CNTNAP5, COL20A1, COL23A1, COL4A3, COLGALT2, COX4I2, CPA1, CPA2, CPE, CPEB1, CPLX2, CPNE4, CPNE6, CPNE9, CRB1, CRHBP, CRYAB, CRYBA2, CRYGA, CRYGB, CRYGN, CSDC2, CSH1, CSH2, CSHL1, CSPG5, CTNND2, CTRB1, CTRB2, CTRL, CTSG, CTXN3, CUBN, CUZD1, CX3CR1, CYLC1, CYP11A1, CYP11B1, CYP11B2, CYP21A2, CYP46A1, CYS1, CYSLTR2, DACH2, DBH, DBX2, DCX, DDI1, DDX25, DDX4, DEFA4, DEFB108B, DEFB119, DEFB123, DEFB125, DEFB131A, DGKB, DIPK1C, DIRAS2, DISP3, DLG2, DLGAP1, DLGAP2, DLK1, DLL3, DMRTC1, DMRTC1B, DNAJB8, DNAJC6, DNM3, DNTT, DOC2A, DOCK3, DPF3, DPP10, DPP6, DPPA2, DPPA4, DPPA5, DPY19L2, DPYSL4, DPYSL5, DRD2, DRD3, DRGX, DRP2, DSCAM, DSCAML1, DTNA, DUSP15, DUSP26, DYTN, ECRG4, EGR4, ELANE, ELAVL3, ELAVL4, ELMOD1, EMX1, ENAM, ENHO, ENPEP, ENPP3, ENTREP1, EPCIP, EPHA5, EPX, ERC2, ERMN, ESM1, ETNPPL, ETV1, FABP7, FAIM2, FAM107A, FAM131B, FAM131C, FAM135B, FAM13C, FAM153A, FAM163A, FAM163B, FAM167A, FAM181B, FAT3, FATE1, FBLL1, FBXL16, FCN2, FERD3L, FEV, FEZF2, FGF1, FHL1, FIMP1, FLT3, FMN2, FNDC7, FNDC9, FOLH1, FOXB2, FOXH1, FOXI1, FOXI2, FRMD3, FRMPD4, FRRS1L, FSD1, FSHR, FXYD2, FXYD6, FXYD7, G6PC2, GABBR2, GABRA1, GABRA4, GABRB1, GABRB2, GABRB3, GABRD, GABRG1, GAD2, GAL3ST1, GAL3ST3, GALNT13, GALNT9, GALNTL5, GALR1, GATA1, GBA3, GBX2, GCG, GCSAML, GDAP1L1, GDF3, GDF6, GFAP, GFI1B, GFRA2, GIP, GK2, GLRA1, GNAO1, GNG3, GNG8, GP2, GP9, GPC5, GPM6A, GPM6B, GPR151, GPR158, GPR162, GPR22, GPR32, GPR37L1, GPR45, GPR52, GPR6, GPR61, GPR62, GPRASP1, GPRC6A, GPX5, GRIA1, GRIA3, GRIA4, GRID1, GRID2, GRIK1, GRIK2, GRIK4, GRIK5, GRIN2C, GRIN3A, GRM5, GSG1, GSG1L, GSX1, GUCA1C, GUCY2F, GYPA, GYPB, HAND2, HAPLN4, HAVCR1, HBA1, HBA2, HBB, HBG1, HCN1, HCN2, HCN4, HEMGN, HEPACAM, HEPN1, HES3, HES5, HFM1, HIGD1C, HNF1B, HOGA1, HOXB13, HPCA, HPCAL4, HPSE2, HRH3, HSD3B1, HSD3B2, HTR1A, HTR5A, HYAL4, IAPP, IFIT1B, IGFN1, IGLL1, IGSF21, IGSF5, ILDR2, INPP5J, INSL3, INSM1, INSRR, INSYN1, INSYN2B, IQSEC3, ITLN1, IYD, JAKMIP1, JAKMIP2, JPH3, JPH4, KBTBD11, KCNA2, KCNA4, KCNAB1, KCNB1, KCNC1, KCND2, KCNE5, KCNG4, KCNH5, KCNH6, KCNH7, KCNIP1, KCNIP2, KCNIP4, KCNJ1, KCNJ10, KCNJ4, KCNJ9, KCNK16, KCNK3, KCNK4, KCNN1, KCNN2, KCNQ2, KCNV1, KCNV2, KCTD16, KHDC3L, KHDRBS2, KIF5A, KIF5C, KIRREL3, KL, KLHDC8A, KLHL32, KLHL4, KLK1, KLK15, KLK2, KLK3, KLRC3, KNCN, KNDC1, L1TD1, LCN10, LCN12, LCN9, LCNL1, LGALS13, LGI1, LGI3, LHCGR, LHFPL3, LHFPL4, LILRA1, LIM2, LIN28A, LIPI, LIX1, LMO3, LOC728392, LONRF2, LRP1B, LRP2, LRRC26, LRRC3B, LRRC4C, LRRC55, LRRC7, LRRK2, LRRTM4, LRTM2, LSAMP, LUZP2, LY6H, LYG1, MAB21L2, MAG, MAP1A, MAP2, MAP3K15, MAP6, MAPK10, MAPK8IP1, MAPT, MARCHF11, MARCHF4, MASP1, MAST1, MBP, MC2R, MCF2, MCF2L2, MCHR2, MDGA2, MEGF11, MGAM, MGARP, MGAT4C, MIOX, MLC1, MMD2, MOBP, MOG, MRAP, MRO, MS4A3, MSMB, MSTN, MT3, MTCL3, MTURN, MYT1, MYT1L, NACAD, NALCN, NALF1, NANOG, NAP1L2, NAP1L3, NAP1L5, NAT16, NAT8, NCAN, NDRG2, NDRG4, NEFH, NEFL, NETO1, NEUROD2, NEUROD6, NGB, NKAIN3, NKAIN4, NLGN1, NLGN3, NLRP12, NLRP9, NMRK2, NODAL, NOVA1, NOVA2, NOX3, NPAS4, NPBWR2, NPPA, NPR3, NPTX1, NPTX2, NPVF, NR2E1, NR5A1, NRCAM, NRG3, NRSN1, NRXN1, NSG2, NT5C1A, NTNG2, NTRK2, NTRK3, NTSR2, NUDT10, NUDT11, NXPH1, NYAP1, NYX, OLIG1, OLIG2, OPALIN, OPCML, OPRM1, OPTC, OR10A2, OR10K1, OR10R2, OR13D1, OR14C36, OR14I1, OR1N1, OR2B11, OR2G3, OR2L13, OR2T10, OR2T29, OR2T35, OR2T4, OR2T5, OR4D6, OR4F6, OR4N2, OR51A4, OR51D1, OR51F2, OR51G1, OR51S1, OR51T1, OR52B6, OR52H1, OR52I1, OR52R1, OR5B2, OR5B3, OTOS, OTUD6A, OTX2, P2RY12, PABPC1L2B, PACRG, PADI4, PAQR6, PATE1, PAX1, PAX2, PCBP3, PCDH11Y, PCDH8, PCDH9, PCDHA2, PCDHA9, PCDHGA3, PCDHGB2, PCDHGB7, PCDHGC4, PCDHGC5, PDE1A, PDE2A, PDE8B, PDYN, PDZD4, PEBP4, PHACTR3, PHF21B, PHOX2A, PHOX2B, PHYHIP, PHYHIPL, PIRT, PKHD1, PLA2G1B, PLA2G2E, PLCXD3, PLK5, PLP1, PLPP3, PLPPR1, PMP2, PNLIP, PNLIPRP2, PNMA8B, PNMT, POTEB, POTEG, POTEH, POU3F2, POU3F3, POU3F4, POU5F1, PPFIA2, PPM1E, PPP1R17, PPP2R2B, PPY, PRAC1, PRAM1, PRCD, PRDM14, PRG3, PRLHR, PRPH, PRR18, PRSS1, PRSS16, PRTN3, PSD, PSD2, PSG9, PSMB11, PTCHD4, PTH1R, PTPN5, PTPRN2, PTPRZ1, PURG, PVALB, RAB39B, RAB3B, RAB3C, RAG1, RAG2, RALYL, RANBP3L, RASGEF1C, RASGRP2, RASL10A, RBFOX1, RBFOX3, RBMXL2, RBP5, REEP2, REG3G, REN, RESP18, RFPL2, RFTN2, RFX4, RFX8, RGR, RGS4, RGS7, RGS7BP, RGS8, RHBDL3, RIC3, RIMBP2, RIMS1, RIT2, RLN1, RNASE2, RND2, RNF112, RNF180, RORB, RPE65, RPH3A, RPS4Y2, RSPH6A, RTL1, RTP2, RTP5, RUNDC3A, RXFP2, S100Z, SALL3, SCD5, SCG2, SCG3, SCG5, SCGN, SCN1A, SCN2B, SCN3A, SCN3B, SCN4B, SCRG1, SCRT1, SCRT2, SEC14L5, SEMA5B, SEPTIN14, SERPINB10, SEZ6, SH3GL2, SHANK1, SHISA6, SHISA7, SIGLEC8, SIM1, SLAIN1, SLC10A2, SLC12A3, SLC12A5, SLC13A1, SLC17A1, SLC17A3, SLC17A7, SLC18A1, SLC18A2, SLC1A2, SLC1A3, SLC22A11, SLC22A12, SLC22A13, SLC22A17, SLC22A2, SLC22A24, SLC22A8, SLC23A3, SLC24A2, SLC26A4, SLC28A1, SLC30A2, SLC32A1, SLC34A1, SLC35F1, SLC36A2, SLC39A12, SLC3A1, SLC47A2, SLC4A1, SLC4A10, SLC4A9, SLC5A10, SLC5A12, SLC5A2, SLC6A1, SLC6A13, SLC6A18, SLC6A19, SLC6A2, SLC6A3, SLC7A14, SLC8A2, SLC8A3, SLCO1A2, SLCO1C1, SLIT1, SLITRK1, SLITRK2, SLITRK5, SMAD9, SMOC1, SMTNL2, SNAP25, SNAP91, SNCB, SNTG1, SNX22, SORCS3, SOX3, SOX6, SOX8, SPARCL1, SPATA3, SPHKAP, SPINK2, SPNS3, SPOCK1, SPOCK2, SPTA1, SPTBN4, SPX, SST, SSTR3, ST18, STAP1, STAR, STEAP2, STMN4, STX1B, STXBP5L, SULT1C4, SULT4A1, SV2A, SVOP, SYCP3, SYN1, SYN2, SYP, SYT1, SYT10, SYT11, SYT16, SYT3, SYT4, SYT5, SYT6, TAFA1, TAFA2, TAFA3, TAFA4, TAGLN3, TARM1, TARP, TAS2R13, TAS2R43, TAS2R60, TBATA, TBR1, TBX20, TCEAL2, TCEAL5, TCERG1L, TENM1, TEX26, TG, TGM4, TH, THSD7A, TIMP4, TLCD3B, TMEFF2, TMEM100, TMEM114, TMEM121B, TMEM130, TMEM132D, TMEM132E, TMEM145, TMEM151A, TMEM151B, TMEM174, TMEM179, TMEM196, TMEM213, TMEM215, TMEM229A, TMEM252, TMEM35A, TMEM52B, TMEM59L, TMIGD2, TMPRSS5, TNR, TPO, TPRX1, TRHR, TRIM49D2, TRIM60, TRIM67, TRIM71, TRIM9, TRIML2, TRPM3, TRPM8, TSHR, TSPAN32, TSPYL6, TTYH1, TUB, UBE2QL1, UGT2A3, UNC13A, UNC13C, UNC5D, UNC79, UNC80, UTF1, VCAM1, VENTX, VN1R2, VPREB1, VRTN, VSTM1, VSTM2B, VWA5B2, VWC2L, VXN, WASF3, WDR17, WSCD1, YPEL4, ZBED2, ZBTB16, ZCCHC12, ZDHHC15, ZDHHC22, ZNF483, ZNF536, ZNF676, ZNF804A, ZNF804B, ZNRF4, ZPBP, ZSCAN10, ZSWIM2
Column: 42003_2019_666_MOESM5_ESM.xlsx-LM_Supertype_Upregulated_Genes-HugoSymbol
Caption: Supplementary Data 2. Full lists of differentially expressed genes are presented in Supplementary Data **3**  Supplementary Data 3

Paper: PMC6856368
